Paper: PMC4337757
Gene lists read by software from the paper's tables and supplementary files (Rummagene). Names were converted to human gene symbols, whatever the organism studied; row order is not kept.

Column: SCI2015-389628.nxml--Gene
Caption: calculated as 2−ΔCt and compared between two groups. qPCR primer sequences were provided in **Table 1**  qPCR primer sequenceshLEFTY2NANOGSEMA3ASOX2OCT4RHDTAL1CA2HBG1FLI1GAPDH
Genes (10): CA2, FLI1, GAPDH, HBG1, NANOG, POU5F1, RHD, SEMA3A, SOX2, TAL1
